Paper: PMC12072032
Source: Rummagene, which extracts columns of genes from supplementary tables. Genes are given as human symbols even where the study used another organism, and not in the table's order.

Column: ijms-26-04065.nxml-Table_2-Cytokine
Genes (34): ADA, AXIN1, CCL11, CCL13, CCL19, CCL2, CCL3, CCL4, CCL7, CD274, CD40, CD5, CST5, CXCL5, CXCL8, DNER, HGF, IL10RB, IL12B, IL18, IL6, KITLG, NRTN, OSM, S100A12, SIRT2, STAMBP, TGFA, TNFRSF9, TNFSF10, TNFSF11, TNFSF12, TNFSF14, VEGFA
